Paper: PMC13683890
Gene lists read by software from the paper's tables and supplementary files (Rummagene). Names were converted to human gene symbols, whatever the organism studied; row order is not kept.

Column: ADVS-9999-e78332-s002.xlsx-Table_S5-Table_S5_The_gene_set_involved_in_this_study
Genes (17): ALDH1A1, ALDH1A3, BMI1, CD24, CD34, CD44, DUSP6, EXOSC5, LGR5, MYC, NANOG, NES, POU5F1, SMOC2, SOX2, SOX9, TERT

Column: ADVS-9999-e78332-s002.xlsx-Table_S5-Unnamed_1
Genes (36): APOH, APP, CCND2, COL3A1, COL5A2, CXCL6, FGFR1, FSTL1, ITGAV, JAG1, JAG2, KCNJ8, LPL, LRPAP1, LUM, MSX1, NRP1, OLR1, PDGFA, PF4, PGLYRP1, POSTN, PRG2, PTK2, S100A4, SERPINA5, SLCO2A1, SPP1, STC1, THBD, TIMP1, TNFRSF21, VAV2, VCAN, VEGFA, VTN

Column: ADVS-9999-e78332-s002.xlsx-Table_S5-Unnamed_2
Genes (31): AHR, BATF, CD300A, CD38, CD44, CD69, CX3CR1, EOMES, FAS, FGFBP2, FOS, FOSB, FOSL2, HOPX, ID2, ID3, JUN, JUNB, JUND, KLRB1, KLRD1, KLRG1, NKG7, NR4A1, NR4A2, PRDM1, RUNX3, STAT1, STAT3, TBX21, ZEB2

Column: ADVS-9999-e78332-s002.xlsx-Table_S5-Unnamed_3
Genes (19): CAPN2, CST7, CTSA, CTSB, CTSC, CTSD, CTSH, CTSW, GNLY, GZMA, GZMB, GZMH, GZMK, GZMM, IFNG, PLEK, PRF1, SERPINB9, TNF

Column: ADVS-9999-e78332-s002.xlsx-Table_S5-Unnamed_4
Genes (14): BTLA, CD160, CD244, CTLA4, ENTPD1, HAVCR2, LAG3, LAIR1, LAYN, LILRB1, PDCD1, TIGIT, TOX, VSIR

Column: ADVS-9999-e78332-s002.xlsx-Table_S5-Unnamed_5
Genes (376): AAAS, ACD, AGO1, AGO3, AGO4, AJUBA, AKT1S1, AMBRA1, ANAPC1, ANAPC10, ANAPC11, ANAPC15, ANAPC16, ANAPC2, ANAPC4, ANAPC5, ANAPC7, AQP8, ARNT, ASF1A, ATG10, ATG101, ATG12, ATG13, ATG14, ATG16L1, ATG3, ATG4A, ATG4B, ATG4C, ATG4D, ATG5, ATG7, ATG9A, ATG9B, ATM, ATOX1, ATP7A, ATR, BAG1, BAG2, BAG3, BAG4, BAG5, BECN1, BMI1, CA9, CABIN1, CAMK2A, CAMK2B, CAMK2D, CAMK2G, CAT, CBX2, CBX4, CBX6, CBX8, CCAR2, CCNA1, CCNA2, CCNE1, CCNE2, CCS, CDC16, CDC23, CDC26, CDC27, CDK2, CDK4, CDK6, CDKN1A, CDKN1B, CDKN2A, CDKN2B, CDKN2C, CDKN2D, CEBPB, CHMP2A, CHMP2B, CHMP3, CHMP4A, CHMP4B, CHMP4C, CHMP6, CHMP7, CITED2, CREBBP, CUL2, CXCL8, CYBA, CYBB, CYCS, DNAJB1, DNAJB6, DNAJC2, DNAJC7, DYNLL1, DYNLL2, E2F1, E2F2, E2F3, EED, EEF1A1, EGLN1, EGLN2, EGLN3, EHMT1, EHMT2, ELOB, ELOC, EP300, EP400, EPAS1, EPO, ERF, ERO1A, ETS1, ETS2, EZH2, FKBP4, FOS, FZR1, GABARAP, GABARAPL1, GABARAPL2, GPX1, GPX2, GPX3, GPX5, GPX6, GPX7, GPX8, GSK3B, GSR, GSTP1, HDAC6, HIF1A, HIF1AN, HIF3A, HIGD1A, HIKESHI, HIRA, HMGA1, HMGA2, HSBP1, HSF1, HSP90AA1, HSP90AB1, HSPA12A, HSPA12B, HSPA13, HSPA14, HSPA1A, HSPA1B, HSPA1L, HSPA2, HSPA4, HSPA4L, HSPA5, HSPA6, HSPA8, HSPA9, HSPH1, ID1, IFNB1, IGFBP7, IL1A, IL6, JUN, KAT5, KDM6B, LAMTOR1, LAMTOR2, LAMTOR3, LAMTOR4, LAMTOR5, LIMD1, LMNB1, MAP1LC3A, MAP1LC3B, MAP1LC3C, MAP2K3, MAP2K4, MAP2K6, MAP2K7, MAP3K5, MAP4K4, MAPK1, MAPK10, MAPK11, MAPK14, MAPK3, MAPK7, MAPK8, MAPK9, MAPKAPK2, MAPKAPK3, MAPKAPK5, MDM2, MDM4, MINK1, MLST8, MOV10, MRE11, MTMR14, MTMR3, MTOR, NBN, NCF1, NCF2, NCF4, NDC1, NFKB1, NOX4, NOX5, NUDT2, NUP107, NUP133, NUP153, NUP155, NUP160, NUP188, NUP205, NUP210, NUP214, NUP35, NUP37, NUP43, NUP50, NUP54, NUP58, NUP62, NUP85, NUP88, NUP93, NUP98, P4HB, PHC1, PHC2, PHC3, PIK3C3, PIK3R4, POM121, POM121C, POT1, PRDX1, PRDX2, PRDX3, PRDX5, PRDX6, PRKAA1, PRKAA2, PRKAB1, PRKAB2, PRKAG1, PRKAG2, PRKAG3, PSMA1, PSMA2, PSMA3, PSMA4, PSMA5, PSMA6, PSMA7, PSMA8, PSMB1, PSMB10, PSMB11, PSMB2, PSMB3, PSMB4, PSMB5, PSMB6, PSMB7, PSMB8, PSMB9, PSMC1, PSMC2, PSMC3, PSMC4, PSMC5, PSMC6, PSMD1, PSMD10, PSMD11, PSMD12, PSMD13, PSMD14, PSMD2, PSMD3, PSMD4, PSMD5, PSMD6, PSMD7, PSMD8, PSMD9, PSME1, PSME2, PSME3, PSME4, PSMF1, PTGES3, RAD50, RAE1, RANBP2, RB1, RB1CC1, RBBP4, RBBP7, RBX1, RELA, RHEB, RING1, RNF2, RPA1, RPA2, RPA3, RPS19BP1, RPS27A, RPS6KA1, RPS6KA2, RPS6KA3, RPTOR, RRAGA, RRAGB, RRAGC, RRAGD, SCMH1, SEH1L, SEM1, SIRT1, SOD1, SOD2, SOD3, SP1, ST13, STAT3, SUZ12, TERF1, TERF2, TERF2IP, TFDP1, TFDP2, TINF2, TNIK, TNRC6A, TNRC6B, TNRC6C, TP53, TPR, TSC1, TSC2, TXN, TXN2, TXNRD1, TXNRD2, UBA52, UBB, UBC, UBE2C, UBE2D1, UBE2D2, UBE2D3, UBE2E1, UBN1, ULK1, UVRAG, VCP, VEGFA, VHL, WDR45, WDR45B, WIPI1, WIPI2, WTIP, YWHAE

Column: ADVS-9999-e78332-s002.xlsx-Table_S5-Unnamed_6
Genes (19): CCL5, CCR7, CD40, CD80, CD86, CXCL10, CXCL11, CXCL9, IDO1, IL12B, IL1A, IL1B, IL23A, IL6, IRF1, IRF5, KYNU, NOS2, TNF

Column: ADVS-9999-e78332-s002.xlsx-Table_S5-Unnamed_7
Genes (48): ARG1, ARG2, CCL13, CCL17, CCL18, CCL20, CCL22, CCL24, CCL4, CD163, CD200R1, CD274, CD276, CDC23, CLEC7A, CSF1R, CST3, CTSA, CTSB, CTSD, EGF, FASLG, FCGR2A, FN1, IL10, IL1R2, IL1RN, IL4R, IRF4, LYVE1, MARCO, MMP14, MMP19, MMP9, MRC1, MSR1, PDCD1LG2, TGFB1, TGFB2, TGFB3, TNFSF12, TNFSF8, VEGFA, VEGFB, VEGFC, VEGFD, VTCN1, WNT7B

Column: ADVS-9999-e78332-s002.xlsx-Table_S5-Unnamed_8
Genes (41): ARHGAP15, ARHGAP25, CCL5, CCR2, CCR7, CD2, CD247, CD27, CD3D, CD48, CD53, CORO1A, CSF2RB, EVI2B, FGL2, GIMAP4, GIMAP5, GMFG, GZMA, GZMK, HCLS1, IL10RA, IL2RG, IL7R, INPP5D, IRF8, ITK, KLRK1, LCK, LCP2, LPXN, LTB, PIK3CD, PLAC8, PRKCB, PTPRC, RAC2, SELL, SLA, SLAMF1, STAT4
